Paper: PMC3338678 (part 1 of 2)
Gene lists read by software from the paper's tables and supplementary files (Rummagene). Names were converted to human gene symbols, whatever the organism studied; row order is not kept.

Column: pone.0036351.s007.xls-Sheet1-Table_S7_Genes_with_significant_alternative_splicing_FDR_0_05_between_schizophrenia_cases_and_controls
Caption: **Table S7**  Genes with significant alternative splicing (FDR<0.05) between schizophrenia cases and controls. (XLS)  Click here for additional data file
Genes (1004): AACS, AAMDC, ABCA3, ABCB8, ABCC8, ABHD12, ABHD17B, ABI1, ABI2, ABTB1, ACAA1, ACACA, ACOT11, ACOT8, ACOX1, ACP1, ADAM15, ADAM33, ADAMTSL1, ADARB1, ADCYAP1R1, ADD3, ADRA1A, AFDN, AFF2, AGL, AGPAT4, AGTRAP, AHI1, AIF1L, AIFM1, AIFM3, AIMP1, AJAP1, AKAP11, AKT2, ALKBH3, ALMS1, AMPD2, AMPH, AMT, ANGPTL4, ANK1, ANK3, ANKDD1A, ANKHD1, ANKLE2, ANKRD13C, ANKRD16, ANKRD36B, ANKRD42, ANKRD44, ANXA6, ANXA8L1, AP1G2, AP2A1, AP3D1, AP4S1, APAF1, APBB3, APC2, APH1A, APLP2, APP, APTX, ARGLU1, ARHGAP19, ARHGAP21, ARHGAP32, ARHGAP33, ARHGAP4, ARHGAP9, ARHGEF40, ARHGEF6, ARHGEF7, ARID4A, ARMC10, ARMC8, ARPP21, ARVCF, ASIC3, ASPH, ASPN, ASS1, ASTN2, ATAT1, ATF6B, ATG3, ATG4A, ATG4B, ATG7, ATL1, ATP13A2, ATP1B1, ATP2B4, ATP5F1C, ATP5F1D, ATP7A, ATXN2L, AVL9, AZIN1, BAALC, BABAM2, BAG6, BAIAP2, BCAN, BCAP29, BCAS1, BCAS3, BCCIP, BCKDHB, BCL2L11, BCORL1, BCR, BEX4, BID, BIN1, BMP1, BNIP1, BORCS5, BRCC3, BRD1, BRPF3, BRWD1, BSCL2, BTBD1, BTBD9, C16orf89, C1GALT1C1, C1QTNF3, C1orf54, C21orf91, CAB39L, CABP1, CACNA1A, CACNA1G, CACNA1I, CACNB1, CACNB2, CACTIN, CADPS, CAMK1, CAMK2A, CAMK2B, CANT1, CAP1, CAP2, CAPN10, CAPRIN1, CARMIL2, CARS1, CASK, CASP2, CASP3, CASP7, CASP9, CBARP, CBLB, CCDC107, CCDC136, CCDC157, CCDC171, CCDC180, CCDC30, CCDC34, CCNQ, CD200, CD46, CD99L2, CDC14B, CDC23, CDC25A, CDC40, CDC42BPA, CDH23, CDHR3, CDK10, CDK5RAP1, CDKN2A, CDPF1, CELF1, CEMIP, CEP120, CEP250, CFAP52, CFAP70, CGREF1, CHGA, CHID1, CHLSN, CHRFAM7A, CIAO3, CIT, CIZ1, CLASP2, CLASRP, CLCN6, CLIP2, CLK1, CLN3, CLSTN1, CLTA, CLTB, CLYBL, CMTM4, CMTM5, CMTR1, CNOT4, COASY, COBL, COL11A2, COL4A2, COL4A3, COL4A5, COL6A2, COL9A1, COLEC11, COLQ, COMMD3, COP1, COPA, COPE, COPS7B, COPS8, CPEB4, CPNE1, CRTAC1, CSGALNACT1, CSMD1, CSPG5, CSPP1, CTBP1, CTNNAL1, CTNND2, CTSA, CTTN, CTU2, CUL2, CUX1, CXADR, CYTH1, DAAM1, DAB1, DACH1, DCAF5, DCLK1, DCX, DDX31, DENND5B, DEPDC4, DERL3, DGKQ, DGKZ, DGLUCY, DGUOK, DHPS, DHX30, DHX34, DIAPH1, DIDO1, DIP2A, DIS3L2, DISC1, DLEC1, DLG1, DMTN, DMWD, DNAH2, DNAI7, DNAJB12, DNAJC2, DNM1, DNM3, DNPH1, DPM1, DPP8, DST, DTNB, DTNBP1, DUSP6, DYNC1I1, DYNC1I2, DYRK1A, ECE2, ECHDC1, EDF1, EED, EEF1B2, EFCAB5, EFR3B, EGFR, EIF3B, EIF4ENIF1, EIF4G2, EIF4G3, ELK4, ELMO2, EMC10, EMC4, EMD, ENOX2, ENPP2, ENTR1, ENTREP3, EP400, EPB41, EPB41L2, EPB41L4A, EPC2, EPN1, EPN2, EPS15, ERBB4, ERBIN, ERC1, ERCC2, ERG, ERMARD, ERP29, EVI5, EWSR1, EXD3, EXOC4, EXOC6, EXOC7, EXOG, EXT2, EYA3, FAAP20, FAM120A, FAM120AOS, FAM13C, FAM184A, FAM193A, FAM219A, FAM76B, FARP1, FASTK, FBF1, FBLN2, FBLN5, FBN3, FBXL13, FBXO21, FBXO44, FBXW11, FERMT3, FGF1, FGF2, FGFR1, FGFR2, FGGY, FHAD1, FILIP1, FLCN, FLNA, FLNB, FMNL1, FMR1, FOXP2, FPGS, FRY, FTCD, FUBP1, FYN, FZR1, G6PD, GALNT14, GANAB, GAPVD1, GAS2L1, GATD1, GATD3, GHR, GIGYF2, GIPC1, GIT2, GLOD4, GLRX3, GLT8D1, GLYR1, GMEB1, GNB1, GNPAT, GOLGA4, GOLGA5, GOLM2, GPAT2, GPM6B, GPR137, GREB1L, GRIA1, GRIA3, GRIA4, GRIK1, GRIK5, GRIPAP1, GSDMB, GSTO1, GTF3C5, GUCD1, GUK1, H2AZ2, HCFC1, HDAC10, HDAC7, HDAC9, HDDC2, HEMK2, HEPACAM, HGSNAT, HID1, HIPK3, HIVEP2, HLA-A, HMGCL, HMGN5, HNRNPC, HNRNPH3, HNRNPM, HNRNPUL1, HPS4, HSP90AB1, HSPA12B, HSPA1A, HSPH1, HTR4, HTRA2, HYDIN, ICA1, ID1, IDS, IFT54, IL18BP, IL6ST, IMPDH1, INO80E, INSIG1, INTS6, IRF2BP2, ITM2C, ITSN2, JMJD7-PLA2G4B, KALRN, KANK3, KAT5, KCNAB2, KCNH6, KCNIP1, KCNJ13, KCNK7, KCNQ2, KCNT2, KDM2B, KDM5B, KGD4, KHK, KIAA0319L, KIAA1191, KIAA1217, KIAA1328, KIAA2013, KIF1B, KIF21B, KLC1, KLHL4, KMO, KMT2C, KRAS, KSR1, KYAT3, LAMA2, LAMP2, LARP4, LAYN, LGR4, LGTN, LIMK2, LIMS1, LKAAEAR1, LMAN2L, LMO7, LMTK1, LRIF1, LRP11, LRRC17, LRRC20, LRRC3B, LSM14B, LTBP3, LYPLA2, MAD2L2, MAGED2, MANBAL, MAP2K5, MAP3K3, MAP3K7, MAP4K4, MAPK10, MARK1, MARK2, MARK3, MASP2, MAX, MBD4, MBP, MCF2, MCFD2, MCM4, MCUR1, MDP1, ME3, MEAF6, MED16, MED25, MEF2D, MEGF11, MEGF8, MEIS2, METTL1, METTL17, METTL26, MFF, MFSD12, MFSD2A, MIA2, MICAL2, MINK1, MKNK1, MKNK2, MLLT10, MMP24OS, MMS19, MOB4, MOV10L1, MPC1, MRAP, MRNIP, MROH8, MRPL35, MRPL4, MRPL43, MRTFB, MT1G, MTCH1, MTERF4, MTM1, MTMR14, MTMR2, MTRF1, MTSS2, MTUS1, MTX1, MYBBP1A, MYEF2, MYG1, MYH10, MYH14, MYO3B, MYO7A, MYT1L, MZF1, NAB1, NAB2, NAP1L1, NAPB, NAV3, NBEA, NCDN, NCOA6, NCOR2, NCSTN, NDEL1, NDRG2, NDRG4, NDUFAF5, NDUFC2, NDUFS7, NDUFV3, NEB, NEDD4L, NEK10, NEXMIF, NEXN, NF2, NFASC, NFAT5, NFATC3, NFIB, NFIL3, NFYC, NGRN, NHP2, NID2, NIN, NKIRAS2, NLRC3, NLRP2, NME2, NME9, NOL4, NOL4L, NPHP1, NPHP4, NPLOC4, NPR2, NR1I3, NR2C2, NR6A1, NRCAM, NRG2, NRP2, NRXN2, NSD2, NSD3, NSFL1C, NSMCE4A, NSMF, NT5C2, NTNG2, NUMA1, OBSL1, OGA, OGG1, OLA1, OLFM1, OPA1, OPA3, OPRL1, OSBP2, OSBPL3, OSBPL6, OSBPL8, OSBPL9, OTOF, P2RX7, PABPC1L, PABPC4, PAK4, PAM, PAQR4, PARD3, PARL, PARP6, PASK, PBLD, PBRM1, PBX3, PBXIP1, PCCA, PCDHA2, PCDHA9, PCID2, PCSK6, PCYT1B, PDCD7, PDE1C, PDE4DIP, PDGFA, PDLIM2, PDLIM3, PDLIM5, PDLIM7, PDSS1, PEG3, PEX7, PFDN5, PGC, PHACTR2, PHAF1, PHF10, PHF20L1, PHF7, PHTF1, PHTF2, PICALM, PIGC, PIGO, PIGQ, PIK3R3, PILRA, PIN4, PIP4K2A, PIP4K2B, PKD1, PKIB, PLCB3, PLCXD3, PLD1, PLD3, PLEKHA1, PLEKHM2, PLGLB1, PLP1, PLPP3, PLXNA4, PNCK, PNKD, PNLDC1, PNPLA7, POLD1, POLE4, POLR1C, PPA2, PPARG, PPFIA2, PPM1A, PPP1R3F, PPP2R2B, PPP3CB, PPP3CC, PPP3R1, PPP6R3, PRDM15, PRDX5, PRICKLE4, PRKACB, PRPF40B, PRR3, PRTFDC1, PRXL2B, PSAP, PSMD10, PSME1, PTK2, PTK2B, PTPMT1, PTPN2, PTPRF, PTPRT, PTPRU, PUM1, PYCARD, PYCR1, QKI, QRICH1, RAB28, RAB3IP, RABGAP1L, RABGEF1, RAD17, RAD51D, RALGPS2, RAPGEF6, RASGRF1, RASGRP2, RASSF1, RBBP8, RBM3, RBM39, RBM42, RBMS1, RBPJ, RC3H2, RCCD1, RCHY1, RDX, RELA, RELCH, RERE, RFFL, RFX3, RGL4, RGS12, RGS7, RHBDL2, RIC3, RIMS2, RIT2, RNF170, RNF40, RNH1, RORA, RPAIN, RPL14, RPN2, RPRD1A, RPS27, RPS6KA2, RSPH9, RTEL1, RTN4RL2, RUBCNL, RUFY1, RUNDC3B, RWDD1, RXRB, S100A1, S100PBP, SATB2, SCARA3, SCHIP1, SCN8A, SDF4, SDHC, SDK2, SEC13, SEC23B, SEMA6C, SERF2, SERHL2, SERPINA3, SETD4, SETDB1, SETDB2, SEZ6L, SGIP1, SH3GL2, SH3PXD2A, SHANK2, SHC1, SHMT1, SHROOM4, SHTN1, SIGIRR, SIKE1, SIRT6, SKP2, SLC24A1, SLC25A23, SLC2A11, SLC35D4, SLC3A2, SLC44A1, SLC4A3, SLC4A5, SLC66A1, SLC7A2, SLC8A2, SLC9A6, SLIT1, SLIT2, SLK, SLTM, SMAP1, SMARCA2, SMARCA4, SMARCB1, SMARCC2, SMC2, SMG7, SMIM11, SMOC2, SNAP25, SNAPC3, SNRNP200, SNX13, SNX25, SNX3, SPAG9, SPATA6L, SPEF1, SPIRE2, SPP1, SPTAN1, SPTBN4, SRC, SRSF11, SRSF3, SRSF7, SSH2, ST7L, STAG3, STAMBPL1, STAU1, STEAP2, STK35, STMN4, STOM, STOML1, STXBP1, STYXL1, SUMF2, SUMO1, SUPT6H, SURF4, SVEP1, SVIL, SYNGR1, SYTL2, TAB3, TACC2, TADA3, TAF1, TAF5, TAF5L, TAF8, TAGLN3, TANK, TBC1D31, TBC1D32, TBC1D8, TBX1, TCEAL9, TCF7L2, TCFL5, TCP1, TDP1, TFAM, TFDP2, THBS1, THEM4, THOC5, THSD1, TIMM23, TIPRL, TJAP1, TJP1, TLE4, TMEM108, TMEM129, TMEM130, TMEM201, TMEM222, TMEM230, TMEM234, TMEM245, TMEM53, TMEM54, TMPO, TMTC1, TNFSF13, TNNT1, TNNT2, TNRC18, TOM1, TOM1L2, TOMM7, TP53BP2, TPK1, TPM3, TPRA1, TRAF3, TRIM14, TRIM9, TRIP12, TRMT1, TRMT1L, TRPM3, TRPM6, TSC2, TSPAN4, TSPOAP1, TTLL1, TUFT1, TWF1, TXNDC11, U2AF1, UBP1, UBR4, UBXN11, UCK1, UFD1, UFM1, UGGT2, UPK3BL1, USF2, USP9X, UTY, VAMP7, VCAN, VEGFA, VIT, VPS13B, VPS16, VPS37A, VSTM2A, VWA3A, WAC, WARS1, WASF1, WASF3, WDSUB1, WIPF1, WIPI2, WNK2, WSB1, WWC1, YME1L1, YY1AP1, ZC3H13, ZDHHC13, ZFAND2A, ZFYVE27, ZMAT4, ZMYND11, ZNF12, ZNF155, ZNF16, ZNF197, ZNF236, ZNF250, ZNF280D, ZNF37A, ZNF385A, ZNF41, ZNF438, ZNF608, ZNF615, ZNF618, ZNF655, ZNF692, ZNF76, ZSCAN30

Column: pone.0036351.s005.xls-SupFile5-Table_S5_Differentially_expressed_genes_FDR_0_05_contributed_to_the_enrichment_of_12_GO_terms_in_cluster_6_neural_development
Caption: ; **Table S5**  Differentially expressed genes contributed to the enrichment of 12 GO terms in cluster 6 neural development. (XLS)  Click here for additional data file
Genes (78): APOE, APP, ATP2B2, BEX1, BTG2, CALR, CCK, CKB, CLDN11, CLU, CNP, DCLK1, ENC1, FABP7, FEZ1, FGF1, FKBP4, FOS, GABRA5, GAP43, HES4, HES6, INA, ITM2B, ITM2C, LY6H, MAFK, MAG, MBP, METRN, MOBP, MT3, MTCH1, NAPA, NDRG2, NDUFS4, NEFH, NEFL, NGEF, NNAT, NPTX1, NREP, NRGN, OLFM1, OLIG1, OMG, PCDHA4, PCP4, PCSK1, PCSK1N, PEBP1, PHOX2A, PIP5K1C, PLLP, PLP1, PPT1, PRKG1, RCAN2, RPH3A, RTN4R, S100B, SEMA7A, SERPINI1, SH3GL2, SNAP25, SOD1, SPP1, STMN2, STMN3, THRA, TIMP4, TUBB2A, TUBB2B, TUBB3, YWHAE, YWHAH, ZEB2, ZNF358

Column: pone.0036351.s003.xls-SupFile3-Table_S3_Differentially_expressed_genes_FDR_0_05_contributed_to_the_enrichment_of_3_GO_terms_in_cluster_4_neurotransmission_related_functions
Caption: **Table S3**  Differentially expressed genes contributed to the enrichment of 3 GO terms in cluster 4 neurotransmission related functions. (XLS)  Click here for additional data file
Genes (39): APOE, APP, ARC, BAIAP3, CARTPT, CHRNE, CNP, CPLX1, EGR1, FOS, GABRA5, GABRD, GAD1, HCRTR1, KCNMB1, LGI3, MBP, NPTX1, NPTX2, PEBP1, PLP1, PPP3CA, PPT1, PRKACA, PRKCG, PTGS2, RPH3A, SCN1B, SNAP25, SNCA, SNCG, SST, SYN2, SYP, SYT1, UTS2, VAMP1, VGF, YWHAH

Column: pone.0036351.s006.xls-Sheet1-Table_S6_Genes_with_significant_alternative_promoter_usage_FDR_0_05_between_schizophrenia_cases_and_controls
Caption: **Table S6**  Genes with significant alternative promoter usage (FDR<0.05) between schizophrenia cases and controls. (XLS)  Click here for additional data file
Genes (1984): AARSD1, ABCC10, ABCG1, ABHD12, ABI1, ABL2, ABLIM3, ABRACL, ACACA, ACAD9, ACADVL, ACAP3, ACBD4, ACBD5, ACIN1, ACKR1, ACO2, ACP1, ACSL5, ACVRL1, ADAM10, ADAMTS6, ADAMTSL1, ADARB1, ADARB2, ADCY2, ADCY6, ADGRA1, ADGRA3, ADGRV1, ADI1, ADK, ADORA1, AFDN, AFF2, AFF3, AFF4, AFTPH, AGAP3, AGFG1, AGL, AGPAT4, AGTRAP, AHCYL1, AHI1, AHNAK, AHRR, AIF1L, AIFM3, AK1, AK4, AK5, AKAP19, AKAP9, AKT1S1, AKTIP, ALDH1A1, ALDOA, ALDOC, ALG6, ALS2, AMD1, AMPD2, AMPD3, ANAPC11, ANAPC5, ANGPTL1, ANK1, ANK2, ANK3, ANKHD1, ANKRD10, ANKRD12, ANKRD24, ANKRD44, ANKS1B, ANKS6, ANKZF1, ANP32A, ANP32E, ANTKMT, ANTXR1, ANXA4, ANXA6, ANXA7, AP5S1, APBB2, APBB3, APEX1, APOLD1, APOM, APTX, ARAF, ARAP1, ARHGAP19, ARHGAP20, ARHGAP22, ARHGAP24, ARHGAP32, ARHGAP33, ARHGAP5, ARHGAP9, ARHGEF1, ARHGEF11, ARHGEF39, ARHGEF4, ARHGEF6, ARHGEF7, ARHGEF9, ARID4B, ARIH1, ARL4C, ARLN, ARMC10, ARMC2, ARMC6, ARMC8, ARMH3, ARPC5, ARPC5L, ARPP21, ARSA, ARVCF, ASB1, ASB13, ASGR1, ASMTL, ASPDH, ASPH, ASS1, ASTN2, ATAT1, ATF2, ATF3, ATF4, ATF7IP2, ATG16L1, ATG4B, ATN1, ATP10B, ATP1A2, ATP1B1, ATP2A1, ATP2B2, ATP2B4, ATP5F1E, ATP5IF1, ATP5MC1, ATP5MC3, ATP5MK, ATP6V1G2, ATP7A, ATRAID, ATRX, ATXN1, ATXN10, ATXN7L2, AVL9, B2M, B9D1, BAALC, BABAM2, BAG6, BCAP31, BCAR3, BCAS1, BCAS3, BCKDK, BCL11A, BCL11B, BCL2L1, BCL2L12, BCL2L13, BCO2, BCOR, BCR, BDH1, BDNF, BEX2, BID, BKGD, BLOC1S2, BMI1, BMP1, BMPR2, BOLA1, BOLA2, BPTF, BRCC3, BRD1, BRSK2, BSDC1, BSG, BTBD3, BTBD9, BTF3, BTF3L4, BUB3, BZW1, C18orf32, C1D, C1QA, C1QTNF1, C1QTNF3, C1orf115, C1orf174, C1orf52, C21orf58, C21orf91, C22orf23, C2CD2, C9orf72, C9orf78, CA10, CA5B, CAB39L, CABP1, CACNA1B, CACNA1E, CACNA2D3, CACNB1, CACNB2, CACNG7, CACUL1, CACYBP, CADM2, CALD1, CALM3, CALN1, CAMK2A, CAMK2B, CAMK2D, CAMSAP1, CAMTA1, CANT1, CAP1, CAPG, CAPN10, CAPZA1, CAPZB, CARD8, CARS1, CASK, CASP2, CASP3, CASP7, CASP8, CASP9, CAST, CATSPERG, CBFA2T2, CBR1, CBS, CC2D1A, CC2D1B, CCDC107, CCDC136, CCDC14, CCDC157, CCDC180, CCDC3, CCDC30, CCDC51, CCDC78, CCDC88C, CCHCR1, CCN6, CCNB1IP1, CCNC, CCNDBP1, CCNG1, CCNL2, CCNQ, CCNY, CCT7, CD160, CD200, CD320, CD72, CD74, CDC123, CDC14B, CDC16, CDC37L1, CDC40, CDC50A, CDCA7L, CDH23, CDHR1, CDK19, CDKAL1, CDKN1A, CDKN1B, CDKN2C, CDKN2D, CDNF, CDPF1, CELF1, CELF3, CEMIP2, CENPP, CEP192, CEP85L, CERCAM, CFAP36, CFAP410, CFAP70, CFB, CGREF1, CHD2, CHD3, CHI3L1, CHM, CHMP1A, CHMP2A, CHN1, CHPF, CHRDL1, CHST12, CHTF8, CHTOP, CIT, CITED2, CIZ1, CLASP2, CLCN6, CLDN10, CLDN15, CLDND1, CLIC1, CLIC2, CLIC5, CLIP4, CLK1, CLN3, CLOCK, CLSTN3, CLTA, CLU, CMC4, CMPK1, CNBP, CNDP2, CNIH1, CNOT3, CNOT4, CNP, CNR1, CNST, CNTN4, CNTRL, COA1, COL11A2, COL12A1, COL22A1, COL4A2, COL6A2, COL9A1, COLEC11, COMMD6, COP1, COPS7B, COPS8, COQ10B, CORO6, COX11, COX7A2L, CPE, CPLX2, CPNE1, CPPED1, CPT1B, CREBZF, CRMP1, CRTAC1, CRTC2, CRYZ, CSAD, CSDE1, CSRNP3, CST3, CTBP2, CTNNA2, CTNNA3, CTNNBIP1, CTNS, CTPS1, CTSL, CUL1, CUL2, CUL3, CUL4B, CUL5, CUX1, CXADR, CYB5R3, CYCS, CYFIP2, CYP2E1, CYRIB, CYTH1, D2HGDH, DAAM1, DAB1, DACH1, DACT1, DAP3, DAPK2, DBI, DBNDD1, DBT, DCAF11, DCLK1, DCP1A, DCTN1, DCX, DDHD1, DDR1, DDRGK1, DDX1, DDX39B, DDX54, DENND4B, DENND4C, DERL3, DGAT2, DGKB, DGUOK, DHCR7, DHDDS, DHRS11, DHRS4L2, DHX16, DHX30, DHX32, DIAPH1, DIDO1, DIP2A, DIPK1C, DISC1, DISP1, DKC1, DKK3, DLAT, DLC1, DLG1, DLG2, DLG3, DLG4, DLGAP1, DMKN, DMPK, DNAH17, DNAH2, DNAH6, DNAH7, DNAJB14, DNAJB2, DNAJC1, DNAJC6, DNM1, DOCK9, DOK5, DOLPP1, DOP1B, DPF3, DPM1, DPP10, DPP6, DPP9, DRC11, DSCAM, DST, DTNB, DTNBP1, DUS1L, DUS4L, DUSP14, DUSP18, DUT, DXO, DYNC1I2, DYNC2H1, DYNLRB1, DYNLT1, DYRK1A, DZIP1, E2F6, ECE1, ECE2, ECHDC1, ECPAS, EDRF1, EEF1A1, EEF1A2, EEF1D, EFHD1, EGFL7, EHMT1, EIF1AY, EIF2A, EIF3D, EIF4A2, EIF4G1, EIF5, ELAVL1, ELAVL2, ELAVL4, ELMO1, ELMO2, ELOB, ENAH, ENKUR, ENOX2, ENTREP1, EPB41, EPB41L2, EPB41L3, EPB41L4B, EPC1, EPHA4, EPHA6, ERBB4, ERC1, ERCC1, ERCC2, ERCC5, ERG, ERGIC3, ERI3, ERMARD, ERMN, ERMP1, ESD, ESF1, ESR1, ESRRG, ESYT2, ESYT3, ETS1, ETV1, ETV6, EVI2A, EVL, EWSR1, EXD2, EXOC1, EXOC3L1, EXOC7, EXOSC3, EXTL2, F11R, FAAP20, FABP7, FAHD1, FAM107B, FAM117B, FAM120A, FAM120AOS, FAM133A, FAM135A, FAM149B1, FAM167A, FAM168B, FAM169A, FAM177A1, FAM178B, FAM184A, FAM219A, FAM3A, FANCC, FANCL, FANK1, FAU, FBH1, FBLN5, FBLN7, FBXL13, FBXL16, FBXL17, FBXO2, FBXO25, FBXO44, FBXO9, FBXW2, FBXW7, FCHSD2, FERMT2, FEZ2, FGF1, FGF13, FGFR1, FGFR1OP2, FGFR2, FGFR3, FGGY, FHAD1, FILIP1, FILIP1L, FKBP1C, FKBP2, FKBP3, FLCN, FLNA, FLOT1, FMNL2, FMNL3, FMO5, FMR1, FOCAD, FOXJ3, FOXO4, FOXP2, FOXP4, FRMD4A, FRMD5, FRS2, FRY, FTO, FUBP1, FUBP3, FUS, FUT8, FYN, FYRD1, G3BP1, G6PD, GABRA2, GABRA5, GABRB3, GAD2, GADD45G, GAL3ST1, GALNT14, GALNT9, GALNTL6, GAP43, GAPDH, GAPVD1, GAREM1, GAS2L1, GBA2, GCK, GCNA, GDAP1L1, GET1, GGA1, GGACT, GGCT, GGT1, GHITM, GID4, GIGYF2, GIPC1, GJB6, GLB1L, GLMP, GLOD4, GLRX, GLRX2, GLUL, GNAI2, GNB1L, GOLGA7, GOLM1, GPAA1, GPALPP1, GPAT2, GPAT4, GPER1, GPM6A, GPM6B, GPR153, GPR34, GPR35, GPRASP3, GPS1, GPSM3, GPT, GRB2, GRIA3, GRIA4, GRIK1, GRIK2, GRINA, GRIPAP1, GSAP, GSDMB, GSN, GSTA4, GSTCD, GSTM1, GSTM2, GSTM5, GSTO2, GTF2A2, GUCD1, GUCY1A1, GUK1, GULP1, GYG2, H2BC12, H3-3A, HADH, HAGHL, HAS3, HAUS6, HBA2, HCRTR1, HDAC6, HDAC8, HDAC9, HDDC2, HDDC3, HDGF, HDHD5, HDLBP, HEBP2, HECW2, HENMT1, HES6, HIBCH, HIF3A, HIP1R, HIVEP2, HLA-A, HLA-C, HLA-DRA, HLA-F, HMBOX1, HMG20B, HMGA1, HMGB1, HMGCLL1, HMGN4, HNRNPA1, HNRNPA2B1, HNRNPC, HNRNPDL, HNRNPH1, HNRNPH2, HNRNPK, HNRNPL, HNRNPLL, HNRNPR, HNRNPU, HNRNPUL1, HOMER1, HOMER3, HP, HP1BP3, HPS4, HS1BP3, HSD11B1L, HSD17B6, HSP90AB1, HSPA12B, HSPA14, HSPE1, HSPG2, HSPH1, HUWE1, HVCN1, HYDIN, IAH1, IARS1, ID2, IER2, IFI16, IFI6, IFITM1, IFITM3, IFRD1, IFT140, IFT54, IHO1, IL18BP, IL4I1, IL4R, IL6ST, ILRUN, IMP3, ING1, INPP5B, INTS12, INTS3, INTS7, IP6K2, IPO13, IQCE, IQSEC2, IRF9, ISCU, ISLR2, ITGA6, ITGB1BP1, ITM2B, ITPKB, ITPRID2, ITSN2, IVNS1ABP, IWS1, JADE2, JAKMIP1, JARID2, JMJD1C, JPH4, KALRN, KANK1, KANK3, KATNA1, KCNAB2, KCNC3, KCNIP2, KCNJ13, KCNK1, KCNK2, KCNMA1, KCTD6, KDM1A, KDM2A, KDM5B, KDSR, KHDC1, KIAA0408, KIAA0930, KIAA1217, KIAA2013, KIF1B, KIF26B, KIF5B, KIF5C, KLC2, KLC4, KLF10, KLF6, KLHL12, KLHL24, KLHL28, KLHL32, KLHL7, KLK6, KMO, KRI1, KRT222, KSR1, KTN1, L3MBTL4, LAMA1, LAMB3, LAMP1, LARGE1, LARP4B, LATS1, LCLAT1, LCOR, LDAH, LDB3, LDHB, LEMD1, LENG8, LFNG, LHX6, LIAT1, LIMK2, LIMS1, LINS1, LITAF, LMBR1, LMLN, LMO3, LNPEP, LNX1, LONRF3, LOXL3, LPAR1, LPIN1, LRATD1, LRPPRC, LRRC17, LRRC20, LRRC27, LRRC51, LRRC7, LRRC75B, LSM14A, LSM14B, LSM5, LTB4R, LTBP1, LTN1, LUC7L, LUC7L3, LYPLA2, LYRM7, LZTS2, LZTS3, MACO1, MACROD2, MAD1L1, MAD2L2, MAGED1, MAGED2, MAGI3, MAN1B1, MANBAL, MAP1A, MAP1LC3A, MAP2, MAP2K2, MAP2K3, MAP2K5, MAP3K15, MAP3K7, MAP4, MAPK6, MAPK8IP1, MAPK8IP2, MARK2, MARK4, MAST4, MAT2A, MATK, MATR3, MBD1, MBIP, MBNL2, MBP, MCF2L, MCFD2, MCM7, MCM9, MCMBP, MCTP1, MCTS2, MDH1, ME3, MEAF6, MECP2, MED12, MED20, MED22, MEF2D, MEGF11, MEIS2, MEMO1, MEST, METAP2, METTL23, METTL26, METTL5, MFF, MGAT1, MGAT4A, MGST1, MIA2, MICAL1, MICALL1, MICOS10, MID1, MIDN, MIEF1, MIEF2, MINDY3, MIOS, MIS12, MISO1, MITF, MLIP, MLLT10, MLST8, MMD2, MMP24OS, MOB3C, MOB4, MOBP, MOCS1, MON1A, MORC2, MORF4L2, MORN2, MOV10L1, MOXD1, MPC1, MPDU1, MPDZ, MPG, MPRIP, MPST, MPV17, MPZL1, MRAP, MRFAP1, MRFAP1L1, MRPL1, MRPL12, MRPL19, MRPL23, MRPL24, MRPL28, MRPL38, MRPL42, MRPL43, MRPL52, MRTFA, MRTFB, MSANTD3, MSANTD4, MT1E, MTA3, MTCL1, MTCL2, MTCP1, MTERF4, MTFR1L, MTHFR, MTHFSD, MTIF3, MTMR7, MTURN, MTUS1, MTUS2, MXD1, MXI1, MYEF2, MYH10, MYL12B, MYLIP, MYO1B, MYO7A, MYT1L, MZT2A, MZT2B, NAA15, NAA38, NAB1, NACA, NADK2, NBEA, NBPF3, NCALD, NCAM1, NCAPH2, NCDN, NCKAP5L, NCOA4, NCOA6, NCOA7, NCOR2, NCSTN, NDEL1, NDFIP2, NDRG2, NDRG4, NDUFC1, NDUFS5, NDUFS7, NDUFV2, NEB, NECAP2, NEDD4L, NEDD8, NEFH, NEFL, NEGR1, NEK10, NEK3, NEK6, NELFE, NELL1, NET1, NEU4, NEURL1, NF2, NFASC, NFIB, NFKBIB, NFYC, NHS, NIN, NINJ2, NINL, NIPAL3, NKIRAS2, NKRF, NLGN4X, NLGN4Y, NLRC3, NLRX1, NME2, NME9, NMRAL1, NOL4L, NONO, NOP53, NOTCH2, NPDC1, NPHP3, NPHP4, NPIPA7, NPIPB13, NPL, NPPA, NPRL3, NPSR1, NQO2, NR1I3, NR2C1, NR2C2, NR2E1, NR2F2, NR4A1, NR4A2, NRBP1, NRCAM, NRG2, NRG3, NRL, NRSN2, NRXN1, NRXN2, NSD2, NSFL1C, NSG1, NSL1, NSMCE4A, NSMF, NSRP1, NT5C2, NT5C3A, NT5DC1, NTNG1, NTNG2, NUBP2, NUCB1, NUCKS1, NUCLEOLIN, NUDC, NUDT10, NUDT11, NUDT5, NUDT6, NUP43, NUP50, NUP62, NUP98, NXPH1, OCIAD1, OCLN, ODF2L, OGFOD3, OGG1, OLA1, OLFM1, OLFML2B, OPA1, OPN3, OPRL1, ORAI2, ORMDL1, OSBP, OSBP2, OSBPL11, OSBPL3, OSBPL6, OSBPL9, OTOF, OXA1L, OXR1, P3H1, P4HA2, PABIR2, PABPC1L, PABPN1, PALM, PALM2AKAP2, PAM, PANK2, PANX2, PAPOLA, PAQR6, PARD3, PARK7, PASK, PAX6, PBLD, PBRM1, PBXIP1, PCBP2, PCDH9, PCDHA4, PCDHA6, PCED1A, PCID2, PCK2, PCMT1, PCNA, PCNX2, PCP4, PCSK6, PCYT1B, PDCD10, PDE10A, PDE11A, PDE1A, PDE1C, PDE4A, PDE4B, PDE4DIP, PDE7B, PDGFA, PDGFB, PDHA1, PDIK1L, PDLIM2, PDLIM5, PDLIM7, PDSS1, PDXDC1, PDZD11, PDZD2, PEA15, PEG3, PEMT, PEX5L, PFDN5, PFDN6, PFKFB3, PFKM, PFKP, PGAP2, PGM1, PGPEP1, PGRMC2, PGS1, PHACTR1, PHACTR2, PHF10, PHF14, PHF20L1, PHF6, PHKB, PHLDB1, PHTF1, PHYHIPL, PIAS3, PIBF1, PIEZO1, PIGC, PIGK, PIGO, PIGP, PIK3C2B, PIK3CD, PIK3R1, PIK3R3, PIKFYVE, PIN1, PITPNB, PJA1, PJA2, PKDCC, PKIB, PKM, PKMYT1, PLCB4, PLCH1, PLCH2, PLD3, PLEC, PLEKHA1, PLEKHB1, PLEKHG1, PLGLB1, PLPPR1, PLSCR3, PLXDC1, PLXNA4, PMEPA1, PMF1, PMP22, PNCK, PNMA3, PNRC1, POGK, POLH, POLL, POLQ, POLR1C, POLR1H, POLR2J, POLR3H, POM121, PORCN, POU6F2, PPARG, PPDPF, PPHLN1, PPM1F, PPM1G, PPM1N, PPP1CB, PPP1R11, PPP1R18, PPP1R1B, PPP1R7, PPP1R8, PPP2CB, PPP2R2B, PPP2R2C, PPP2R3A, PPP3CB, PPP3R1, PPP6R2, PQBP1, PRDX1, PREPL, PRICKLE4, PRIM2, PRKACB, PRKAG2, PRKAR1A, PRKCQ, PRKCZ, PRKD1, PRKG1, PRMT1, PRMT2, PRMT2IP, PRMT5, PRMT6, PRNP, PRODH, PROSER3, PROX1, PRPF18, PRPF38B, PRPF40A, PRPF40B, PRPF8, PRPS1, PRPSAP2, PRR14L, PRR3, PRRT1, PRSS3, PRXL2A, PSAP, PSD3, PSIP1, PSMA1, PSMB5, PSMC5, PSMD6, PSRC1, PTCD3, PTER, PTGDS, PTGES2, PTK2, PTK2B, PTMA, PTOV1, PTP4A1, PTPDC1, PTPN11, PTPN5, PTPRA, PTPRF, PTPRG, PTPRN, PTPRN2, PTPRT, PTTG1IP, PUM1, PUS1, PYCARD, PYCR1, PYGB, PYM1, QPCT, QPRT, QTMAN, RAB11FIP4, RAB18, RAB1B, RAB28, RAB2A, RAB2B, RAB3IP, RAB43, RAB6A, RABGAP1L, RABL6, RAD17, RAE1, RAI1, RALGDS, RALGPS1, RALGPS2, RALY, RAMP1, RAN, RANGAP1, RANGRF, RAP1GAP, RAPGEF3, RAPGEF5, RASA1, RASGEF1C, RASGRF1, RASGRP2, RASL10A, RASSF1, RASSF2, RBBP7, RBBP8, RBFA, RBM10, RBM3, RBM33, RBM39, RBM4, RBMS1, RBP4, RBPJ, RC3H1, RC3H2, RCAN1, RCAN2, RCBTB1, REEP6, RELA, REPS1, RER1, RERE, REV3L, RFK, RFLNA, RFX3, RFX5, RGL4, RGPD1, RGPD2, RGPD8, RGS11, RGS12, RGS4, RGS7, RHOBTB1, RHOC, RIC8B, RIF1, RIMS2, RIMS3, RIPOR2, RLIG1, RMDN2, RMND5A, RND3, RNF121, RNF130, RNF14, RNF146, RNF167, RNF220, RNF24, RNF34, RNF40, ROBO1, ROBO2, ROR1, RORA, RPL13A, RPL15, RPL23, RPL26, RPL27, RPL31, RPL35, RPL8, RPP38, RPRD1A, RPS14, RPS16, RPS6KA3, RPS6KB1, RPS8, RPS9, RRAGD, RRP1, RSL1D1, RSU1, RTEL1, RTKN, RTL10, RTL8C, RTN2, RUFY1, RUFY3, RUSC1, S100A13, S100A16, S100B, SARDH, SASH1, SAXO6, SCAF11, SCAMP1, SCAND1, SCARA3, SCN2A, SCNN1D, SCOC, SCP2, SDAD1, SDCBP2, SDK2, SEC13, SEC16A, SEC23B, SEC31B, SEC61A2, SECISBP2L, SELENOW, SEMA4A, SEMA4D, SEMA4G, SENP6, SEPHS1, SERF2, SERINC4, SERPINA3, SERPINB6, SERPIND1, SERPING1, SESN1, SET, SETD3, SETD4, SETD7, SETDB1, SETDB2, SEZ6L2, SF3B1, SGCE, SGIP1, SGK1, SGMS2, SGSM2, SH2D3C, SH3BP2, SH3GLB2, SH3KBP1, SH3YL1, SHANK1, SHANK2, SHARPIN, SHFL, SHISA5, SHMT1, SHPRH, SHROOM1, SIGIRR, SIK3, SIKE1, SIPA1, SKP2, SLAIN1, SLC12A6, SLC14A1, SLC1A2, SLC20A1, SLC22A17, SLC23A2, SLC25A23, SLC25A25, SLC25A29, SLC25A35, SLC26A1, SLC26A8, SLC29A1, SLC2A1, SLC2A3, SLC2A4RG, SLC2A8, SLC31A1, SLC35A1, SLC35B1, SLC38A5, SLC39A7, SLC3A2, SLC44A1, SLC44A5, SLC4A3, SLC5A6, SLC6A8, SLC9A1, SLC9A6, SLF1, SLF2, SLIT1, SLITRK4, SLMAP, SMARCA2, SMARCAL1, SMARCB1, SMC1A, SMG7, SMIM11, SMIM43, SMNDC1, SMOC2, SMOX, SMPD4, SMTN, SMUG1, SMYD3, SNAPC3, SNCA, SNORC, SNPH, SNRNP70, SNRPB2, SNRPC, SNRPD3, SNRPN, SNU13, SNX13, SNX15, SNX21, SNX24, SNX25, SNX27, SNX33, SOBP, SOD1, SORBS2, SOX13, SPACA9, SPAG1, SPAG16, SPAG9, SPATA13, SPATA6L, SPATS2L, SPEG, SPHK2, SPMIP6, SPOCK2, SPRY2, SPTBN1, SPTBN4, SRC, SRCIN1, SREK1, SRP9, SRRM2, SRRM3, SRSF5, SRSF6, SRSF7, SSBP2, SSBP3, SSR2, SSR4, ST3GAL5, ST6GALNAC6, ST7L, STAMBP, STARD13, STAT1, STAT3, STAU2, STEAP2, STK16, STK40, STMN1, STRADA, STRBP, STRIP1, STX4, STX5, STX7, STYXL1, SUCLG1, SUCO, SULF2, SULT1A1, SULT1A2, SUMO1, SUN1, SUN2, SUOX, SUPT7L, SURF4, SV2B, SVEP1, SVIL, SYCE1, SYCP3, SYNCRIP, SYNGR1, SYNJ1, SYNJ2, SYNPO, SYP, SYS1, SYT1, SYT15, SYTL2, TAB3, TACC2, TADA2A, TAF1D, TAF5L, TAF8, TANGO2, TANK, TAPT1, TAX1BP1, TBC1D2, TBC1D22A, TBC1D23, TBC1D32, TBC1D7, TBCB, TBCD, TBL3, TBR1, TCEA2, TCEAL2, TCEAL8, TCF20, TCTN1, TDRD9, TEAD1, TEDC1, TET2, TF, TFDP2, TGOLN2, THOC2, THOC5, THOP1, TIAL1, TIAM2, TIE1, TIMP1, TIMP3, TJAP1, TJP1, TJP3, TKFC, TLE2, TLE4, TM2D2, TM7SF2, TMC6, TMCC2, TMEFF2, TMEM108, TMEM128, TMEM131L, TMEM14C, TMEM151B, TMEM208, TMEM209, TMEM230, TMEM234, TMEM237, TMEM254, TMEM273, TMEM59, TMEM87A, TMEM9, TMOD1, TMSB4X, TMTC4, TMUB1, TNNT2, TNRC18, TNRC6C, TNS1, TOGARAM2, TOM1, TOM1L2, TOMM34, TOMM40, TOMM40L, TOMM6, TOR1AIP1, TOX2, TP53BP2, TP53INP2, TPGS2, TPI1, TPM2, TPM3, TPM4, TPP2, TPRG1L, TPRN, TPT1, TRA2B, TRAF3IP2, TRAPPC14, TRAPPC3, TRAPPC9, TRIB2, TRIM14, TRIM46, TRIM66, TRIM72, TRIO, TRMT2B, TRPM3, TRPM6, TSC2, TSC22D1, TSC22D3, TSEN34, TSGA10, TSN, TSPAN14, TSPAN4, TSPAN8, TSSC4, TST, TSTD1, TTBK1, TTC19, TTC3, TTC7A, TTLL11, TUBE1, TUT7, UBA1, UBAP2, UBAP2L, UBB, UBC, UBE2D2, UBE2D3, UBE2F, UBE2J2, UBE3A, UBE4B, UBL3, UBQLN1, UBXN1, UBXN11, UFD1, UGGT2, UGP2, UGT8, ULK2, UNC80, UQCR10, URB1, URGCP, URI1, USP1, USP11, USP19, USP20, USP21, USP33, USP39, USP42, USP45, USP47, USP48, USP6NL, USP7, USP8, UTP14A, UXS1, VAMP1, VAMP4, VAV2, VCPKMT, VDAC1, VDAC2, VIT, VKORC1, VLDLR, VMA22, VPS16, VSNL1, VSTM2A, VTA1, VWA1, VWA3A, WARS1, WASF1, WASF3, WBP1L, WDFY1, WDPCP, WDR1, WDR13, WDR26, WDR81, WHRN, WIPF1, WIPI2, WLS, WNK1, WNK2, WTAP, WWOX, XPO1, XPO4, XRCC6, YDJC, YIF1B, YME1L1, YOD1, YWHAH, YWHAQ, YWHAZ, YY1AP1, ZBED1, ZBTB16, ZBTB40, ZC3H11A, ZC3H13, ZCCHC24, ZDHHC12, ZDHHC16, ZDHHC8, ZFAND2B, ZFAND5, ZFP91, ZFPM2, ZFTRAF1, ZFY, ZFYVE27, ZMIZ1, ZMYM2, ZMYM3, ZMYM6, ZMYND8, ZNF12, ZNF133, ZNF160, ZNF174, ZNF185, ZNF197, ZNF211, ZNF226, ZNF23, ZNF230, ZNF239, ZNF248, ZNF25, ZNF275, ZNF280D, ZNF286A, ZNF32, ZNF334, ZNF337, ZNF358, ZNF385C, ZNF428, ZNF436, ZNF438, ZNF528, ZNF546, ZNF574, ZNF594, ZNF615, ZNF638, ZNF644, ZNF646, ZNF682, ZNF691, ZNF713, ZRSR2, ZSCAN18, ZSCAN22, ZSCAN30, ZUP1
